Paper: PMC5670244 (part 21 of 24)
Source: Rummagene, which extracts columns of genes from supplementary tables. Genes are given as human symbols even where the study used another organism, and not in the table's order.

Column: 41598_2017_15221_MOESM6_ESM.xlsx-GlattOut-Unnamed_349
Caption: The constructed network contained 21**5**  Supplementary Table 5
Genes (101): HLTF RCOR1 RIOK1 POLG2 PELI2 RNF149 PACSIN2 TFE3 YIPF1 TBL1X ZNF761 RILPL2 ZFP14 PPP1R15B PHF12 TADA3 SAMD10 KDM1A MAGED1 SAMD4B STRN4 ZNF175 SUMF2 SLC39A8 PGK1 ZNF512 YPEL5 TMUB2 WIPF2 ZNF570 PITPNA PHC2 POLR3C TOP3A ZNF696 TSEN2 ZBTB9 QKI UBXN2B NCF2 ST8SIA4 STX6 SART3 SUSD6 NCBP1 NCF1 WDTC1 PURA YIPF3 PHF23 POLE3 POLR1C RICTOR ZNF286A ZNF516 MPHOSPH9 RAB7A SLBP TMEM127 ZNF384 NDC1 RASSF3 MIS18A TLCD5 MOB1A PHF20L1 PLEKHO2 MPZL3 SH3BP5L PIP4P2 TBXAS1 ZNF416 S100P RHOG NFIL3 RAB11FIP1 SPICE1 RAB3D MID1IP1 NCOA1 TPD52L2 SPAG9 SPI1 VRK3 YARS2 ZNF232 UPRT SLA NFATC2IP WAC ZAP70 NUAK2 ZNF592 TRIM25 MRPL9 THRAP3 SLC43A2 ZNF197 WDFY3 NGDN OGFOD1

Column: 41598_2017_15221_MOESM6_ESM.xlsx-GlattOut-Unnamed_351
Caption: The constructed network contained 21**5**  Supplementary Table 5
Genes (104): PHC2 NCBP2 SERPINI1 SLC4A7 PCCA PKN2 NFIL3 NCOA2 YY1AP1 NCOA1 POLG2 SCP2 RAB35 ZNF568 RP2 RNF125 SLC7A6OS MRPS27 TDP1 RAF1 MNAT1 SMARCAD1 OPA1 RXYLT1 RBMS1 ZNF195 TAB2 WBP4 PHF23 WWP2 HMG20A WDR26 ZNF614 NCF2 ZWILCH ZNF320 PIK3CG KDM3B TNFRSF1A TSEN15 PPP1R3B SAP30BP ZNF558 SUGT1 RER1 MACO1 RIN3 POLH WRN POLR2M TPD52L2 YPEL3 ZNF675 PPIH PHF12 TREML2 MPZL3 VPS37B SPIN1 ZNF420 ZNF22 ZNF76 TCF12 TAF1B PIK3CD WDFY3 RAB7A MIDN ZFYVE1 MANSC1 YTHDF3 ZNF687 PHF19 PWP1 NUP133 TSEN34 SKA2 TMPO ZFP36L1 RNF130 UIMC1 ZNF79 SAP30L ZNF253 ZNF639 ZMYND19 TSR1 SVIL SPRYD4 TGFA NFX1 MRPL9 NIT2 ST8SIA4 TBC1D10B STAG2 POLR1C TMEM59 KLHL20 TIMM44 OBI1 RIT1 SLC22A4 RAB11FIP1

Column: 41598_2017_15221_MOESM6_ESM.xlsx-GlattOut-Unnamed_353
Caption: The constructed network contained 21**5**  Supplementary Table 5
Genes (101): PIP4K2B TSHZ3 RALBP1 NKRF SBF2 PHF2 NCF4 MAP1LC3B RBPJ PKN2 KLHL21 TTC21B TAB2 RNF144B PIK3R5 SLU7 ZFYVE16 PILRA NCSTN SRSF10 TIMM50 TOP3A ZBTB9 RNF130 ZNF235 SMC5 ZNF746 SQSTM1 RAB3D ZNF200 MSH2 RCC1L IRAG1 RTN3 WWP2 WDR47 SP140L TMEM71 TSEN34 ZNF649 ZSWIM6 ORC5 ZNF568 ZNF319 MOB3A SEMA4D SERTAD3 SLC25A44 SDCBP POGK PPP3CA POLR3A XPOT PXN RLF SKI JPT1 STAM2 MRPS27 NUP205 TCIRG1 POLR2M UROS WIPF2 RNMT ZDHHC18 POLH TLE4 TOPORS POP5 TOM1 NCOA2 PDLIM7 RERE ZNF777 ZNF646 TSTD2 NIN MRPS9 PPIP5K1 ZNF678 NDEL1 ZNF451 VPS37C TNFRSF1A TADA2B UBE2Q2 TFB2M SAMD4B ZNF148 STAT3 WDR46 NOM1 KDM6A PHF12 MIOS TALDO1 ZNF516 TCTN3 TDP2 ZNF260

Column: 41598_2017_15221_MOESM6_ESM.xlsx-GlattOut-Unnamed_355
Caption: The constructed network contained 21**5**  Supplementary Table 5
Genes (89): RNF19B PPIA ZNF746 SMARCAL1 ZNF639 RAB5B PPP4R1 NOP56 ZNF383 WBP2 TARS1 MRPS30 TRIM25 ZBTB34 PHOSPHO1 TLR1 ZNF510 TDRD3 RHOA MPP1 YIPF3 ZNF41 SEC22C TTC27 YTHDF3 SRSF4 ZNF761 NDEL1 MAP1LC3B2 ZFP36L1 XPO6 TPD52L2 PINK1 NUP214 KIAA0232 STK40 UBAP1 SESN1 NEK1 ZNF267 MMP25 ZDHHC18 PLXNC1 RAP1GDS1 TSTD2 TNFRSF10C SETD1B RORA TBC1D14 USP3 TRA2B UBE4B COP1 KRR1 XPA MTA2 TLK2 PITPNA POLE STAU1 POP1 SPEF2 TFE3 SLC2A3 MSMO1 SBNO2 SCAMP3 PDP2 NDRG1 ZNF592 PHF21A SPATA2 TLR4 PLEKHG2 NLRP12 RPS6KA1 SRRD PPP1R10 RAB5C WDR46 RMI1 SLC19A1 TERF1 PALB2 RASGRP4 ZNF320 HSPA1A S100A9 MSN

Column: 41598_2017_15221_MOESM6_ESM.xlsx-GlattOut-Unnamed_357
Caption: The constructed network contained 21**5**  Supplementary Table 5
Genes (93): ZNF41 WIPI2 THOC1 XPO6 TIGD2 TSR2 THUMPD3 UBN1 SDAD1 UMPS ZNF3 ZFP36L1 SRSF11 ZBTB34 MTBP PNRC1 ZNF765 PARP2 ZWILCH PPM1A RASSF2 RAB7A NPEPPS IFT54 TMCC1 SKIC3 TBCEL ZNF45 TNFRSF1A MSRA ZNF517 NEU1 SDCBP ZNF761 YKT6 SETDB1 MNAT1 PILRA TMED3 MIEF1 SLC25A32 WAC SF3B3 TAF1B NR1D2 NSMCE3 SMAD3 S1PR4 PLAC8 MSN SPI1 ZNF746 RAB8A PITPNA ZNF451 PPM1F MTMR10 TFE3 PI4K2B SCMH1 PPM1B RSKR ZFYVE16 RGS18 NEDD9 RP2 TLR8 UBXN2B RAD1 MRPL9 RASGRP4 PPP1R15A STK25 SUSD6 ST3GAL2 ZNF549 NOC3L PPIH WNT10B PPIP5K1 TBL1X UBA1 ZNF106 HSPA6 RHOG PLXDC2 POLR3A KTN1 PFKFB4 RNF111 TRMT6 OGFOD1 MAP3K5

Column: 41598_2017_15221_MOESM6_ESM.xlsx-GlattOut-Unnamed_359
Caption: The constructed network contained 21**5**  Supplementary Table 5
Genes (93): RASSF2 TRIM25 MTCH1 PPP1R12A SMNDC1 TMEM127 TFE3 ZYX SNX18 TNNI2 ZNF568 UROS NFE2 PLXNA3 ZNHIT6 PPP1R18 STK38L TIMM8A PPM1D PRKAR1A TBC1D14 NOP56 NFAM1 ZNF200 STX17 OSBPL2 UBA5 ZNF566 NPL PIK3CD ZFYVE16 TGS1 TUBE1 RNF13 ZNF516 SIDT1 ZNF45 ZNF461 HSPA9 TSEN34 AREL1 SDCBP PGD SEMA4A TXNRD1 RPL36A ZNF780B MTMR6 SBNO2 ZNF761 PINK1 NRIP2 XRCC4 SLC11A1 UFD1 ZNF117 TMEM138 PREX1 TMEM164 POLR3D YARS2 SH3GL1 NEU1 TMCC3 USP3 MTMR3 XPO6 STX10 RRAGC ZFAND3 RASSF3 SLC26A2 MRPS9 VASP RAD1 ZBTB9 RAF1 RAD17 TIGD2 SEMA4B MOB3A SPIN1 SRSF8 MAPK14 PDIK1L ZNF76 RIN3 RIT1 PLCG2 LEO1 POLR3A WDR26 PKN2

Column: 41598_2017_15221_MOESM6_ESM.xlsx-GlattOut-Unnamed_361
Caption: The constructed network contained 21**5**  Supplementary Table 5
Genes (89): RUNDC1 UIMC1 STXBP2 ZNF83 VEZT ZNF20 RNF146 SLC44A2 YIPF3 ZNF175 SS18 PHC2 PILRA SKA2 MRS2 LILRB5 STAMBPL1 TMEM229B PPIP5K1 SH3GLB1 PLEKHG3 RPS6KA1 UBAP2 SEL1L TMEM41A ZNF438 TMEM106B ZNF570 SC5D NRBF2 POLR3C THYN1 ZNF782 PSEN1 SH2B2 RASSF3 ZNF467 OTUD4 NUAK2 IARS1 PPP1R3B UMPS PPP4C SMYD4 PLCG2 ZNF568 RALBP1 SOD2 TSR1 PLXNC1 NOP58 KIAA0753 MRPL19 PDLIM7 TIMP2 MTR RAD51C THBS3 ZNF746 TUBGCP5 NIT2 ZDHHC18 RBM23 TRIM8 NFE2 RNF13 VRK3 VNN2 SLC22A4 PPP1R11 PREX1 TPD52L2 NFIL3 ZNF263 PITPNA GET1 ZNF687 MTMR14 TALDO1 YARS2 PPP1R15B STX3 TFE3 TMEM33 SIGLEC9 RNASEK MXD1 PRRC2A YIPF4

Column: 41598_2017_15221_MOESM6_ESM.xlsx-GlattOut-Unnamed_363
Caption: The constructed network contained 21**5**  Supplementary Table 5
Genes (89): PPP1R16B ZAP70 LIN37 RNF125 PLEKHM1 TMEM41A PPM1A SERINC1 PINK1 IER3IP1 UROS TLE3 ZNF416 PACSIN2 WDPCP NUP54 MTR STXBP2 SIRPA RBM23 N4BP1 ZNF91 SMAD3 RNF146 PIP4P2 PRMT6 PSME3 RAF1 SORL1 ZNF217 TSEN34 RNF169 PREX1 SIRPB1 TMEM115 ZNF234 RBM47 ZYX NKRF SKI UPF1 SLC12A9 RAPGEF2 RRP1B NRDC MRPS21 ZNF510 SP3 MSL1 TXLNG SCAP NFIL3 NIF3L1 MTRR PPP1R3B THUMPD3 TPRG1L NFX1 ZNF570 YIPF3 PNRC1 UBR2 PHLPP2 POLD2 TMEM33 PPM1D ZNF649 RYBP RASGRP4 STAT6 WDFY4 TLR2 NUP133 THYN1 TSTD2 PLEKHO2 YPEL3 PRKCD SMC5 KIF13A TBC1D1 TMEM120A KMT5B ZNF641 ZFP36L1 PTMA SUPT16H PHAX MXD1

Column: 41598_2017_15221_MOESM6_ESM.xlsx-GlattOut-Unnamed_365
Caption: The constructed network contained 21**5**  Supplementary Table 5
Genes (86): PSMB3 PLXNC1 SPAG1 PLEKHG3 UPF3B PANX2 TMEM127 RASGRP4 MARCKS TMBIM1 RASSF2 RARA MUL1 TLE3 TCERG1 PXN IFITM2 MTBP PINK1 SNN NONO OGFOD1 NT5C2 POGK ZNF605 TNFRSF1A ZNF235 TMEM43 ZMPSTE24 NOM1 PPP1R11 ZNF175 RNF149 REM2 SYNJ2BP RPAIN MRRF PPP1R15A NIF3L1 KLF6 SOS2 SIRPB1 SCYL1 POLR3H NAA40 BLTP3B ZNF614 WIPF2 ZNF696 TMX4 TAB2 TARS3 RBM47 PTBP3 TMEM209 MYD88 WDTC1 RTN3 PPP2R5A STRN4 SNAPC3 ZNF281 NLRP12 PRKD2 TLR4 TUBA1A ZRANB2 SLC19A1 SIRPD PTAFR ZFP64 PPP4R1 SHOC2 MYO1F YY1AP1 TMEM71 YPEL3 USP14 S1PR1 MTREX UBAP1 TMEM184B RRM2B PHF6 NUP205 ZBTB39

Column: 41598_2017_15221_MOESM6_ESM.xlsx-GlattOut-Unnamed_367
Caption: The constructed network contained 21**5**  Supplementary Table 5
Genes (84): SLC9D1 SNRPD3 NAF1 NUMB ZNF217 PLEKHM1 SBF2 NOP56 SLC25A38 XPO6 RCOR1 TNFRSF9 MRS2 IFNGR2 MCM3 PTEN TBC1D19 ZNF641 PPP4R2 POLR3A ZNF318 UBTD1 PRKACA TPD52L2 ZNF614 SCAMP3 MTMR3 STXBP2 URGCP TYW1 SIRPD TDRD3 UBE3A POMGNT1 KPNB1 TOP1 PPP1R15A PTPRE RPAP2 ZNF516 SSU72 ZNF761 ZNF267 OXCT1 TLR4 ZNF777 RAB35 NDC1 SRGN NNT ZC3H14 TMEM135 PYM1 SLC10A7 TMX2 RNF19B VASP MYO1F RTN4 TMCC3 NUP214 PBX2 NAA15 PIBF1 PTCD3 PIP4P2 PNO1 UBE2M MYL6 LPAR2 RASGRP4 RBBP7 PLAC8 TADA1 RFFL ZYX SDAD1 UQCC1 SLA SPI1 TAB3 SLC44A2 PPP1R3B YY1AP1

Column: 41598_2017_15221_MOESM6_ESM.xlsx-GlattOut-Unnamed_369
Caption: The constructed network contained 21**5**  Supplementary Table 5
Genes (81): OXSM TMCC3 TC2N SCMH1 TMEM120A PCCA WIPF2 RFTN1 ZNF780B ZFP36 TFE3 SELPLG ZNF281 SNX5 UBFD1 SLC41A3 MCTP2 TOPORS TMEM41A ZNF343 RBM23 NUP43 PRR13 USP12 TALDO1 PLEKHO2 NBR1 ZER1 ZNF746 ST8SIA4 RAB43 SLC15A3 NPEPPS ZNF512B PIK3CD RASSF2 USP32 PURA TNFRSF1A PGAP6 S100A9 PPOX POLR3C SLC45A4 SLC25A44 NAA25 UMPS PNRC1 RPL7L1 ELP1 PPP1R21 TAOK3 RNF26 LAMP2 ZSWIM6 ST6GALNAC2 PTPN12 PTMA PLPPR2 PREX1 ZNF34 TREML2 VRK3 NR1D2 TOM1 TMEM237 N4BP1 NOLC1 TYW3 PLEKHA1 POP1 YIPF3 ZNF644 PTK2B NUP98 SPIN1 SUPT16H SLC19A1 RBL1 PPTC7 MVP

Column: 41598_2017_15221_MOESM6_ESM.xlsx-GlattOut-Unnamed_371
Caption: The constructed network contained 21**5**  Supplementary Table 5
Genes (77): UTP18 SCYL2 REXO2 TAF1B ZNF345 PDIK1L SMARCAL1 NADK LRP10 PNRC1 TRIM25 SPATA2 RARS1 RBM17 ZFAND3 NAA25 VPS33B NUAK2 PXK RP2 SLC6A6 POLR3D PXN PRKAR1A PAAF1 ZBTB9 TBC1D10B SLC25A15 ZNF800 UBA1 PTTG1IP NUP58 POLR1C TRAP1 PTPRE SDCBP NAA38 UBXN8 PPIH SMAD3 TMEM127 USP14 TLE4 TP53RK TMEM91 STAU1 ZPR1 PSEN1 ZNF354A PPP4R1 IL17RA SRA1 RCOR1 NCF2 NRBF2 MXD1 PIK3R5 WIPF2 UMPS NAA30 S1PR1 ZNF664 SLC25A36 NOP56 RPP30 ZNF76 PPP1R13B TMEM97 TRA2B SEMA4B LAS1L COP1 MDC1 OAZ2 TNFRSF12A STAT3 FASTKD4

Column: 41598_2017_15221_MOESM6_ESM.xlsx-GlattOut-Unnamed_373
Caption: The constructed network contained 21**5**  Supplementary Table 5
Genes (80): PDLIM7 NSFL1C SDHB WIPI2 PPM1F RBMX UHRF2 VPS52 NAF1 NAA30 RAB24 MYO1F TRAPPC8 SLC25A46 STXBP3 SART3 PXK ZDHHC18 RNF149 ZNF451 OS9 SORL1 LASP1 RASGRP4 PURA TALDO1 TREM1 ZNF641 STARD10 VPS37C ZNF786 UTP14A TIMP2 UBE2H PRKCB NFATC2IP SLC25A32 TMEM41A TNFRSF1A FAABTP MED24 REPS1 NUMB SF3A3 PPP1R15A STAT5B PRKAR1A ZNF516 TET2 ZFYVE1 UBAP1 ZNF813 ULK1 LRPPRC NAE1 ZNF675 PSMB2 SDCBP OPRL1 NAA38 RHOG IL6R NRDC TNRC18 RRM2B PRCP TRIM8 TMEM234 RUFY2 QKI PLEKHM1 SSU72 POLH SNX10 ZNF235 POLR3C TFE3 RFX7 TRMT11 PALB2

Column: 41598_2017_15221_MOESM6_ESM.xlsx-GlattOut-Unnamed_375
Caption: The constructed network contained 21**5**  Supplementary Table 5
Genes (80): UTP14A UBE2R2 ZFAND3 SLC35A3 NAA30 TRMT6 POLA1 PPP1R15A WAS SPATA2 TSG101 XKR8 VRK3 RAB5C SUGP2 PPP1R3B RRP8 LRRC40 NAT10 TOLLIP NAE1 NADK QPCT RAB11FIP1 ZNF514 TLK2 NSUN7 LCMT2 IMPDH1 NAPEPLD OS9 TMEM116 OSBPL11 ZNF746 R3HDM4 RIC8B ZNF709 ZNF70 PIP4P2 RELT SDCBP ZUP1 TMEM43 STARD5 RERE PYGL UQCC1 SEC14L1 PARP2 UBE2B POLR3A ENTR1 PRR13 SLC30A4 RNF24 PSMG3 TRIM25 SNX13 RUNDC1 NT5C2 SOS2 ZNF84 TFE3 UTP15 PTGS2 RGL2 NFE2L2 TRUB1 SH2B2 WAC ZNF34 PFKFB4 PRKAR1A NDC1 MEGF9 NUAK2 STEAP4 REPS2 NUP205 POP5

Column: 41598_2017_15221_MOESM6_ESM.xlsx-GlattOut-Unnamed_377
Caption: The constructed network contained 21**5**  Supplementary Table 5
Genes (78): TTC31 SAAL1 SPI1 UBE2R2 SHISA5 ZYX POLR2M NBEAL2 SDHB OSBPL2 ZFP36L1 NBR1 MACO1 PTAFR LIN7A SPOPL PARP15 NLRC3 MKRN1 STX3 ZNF804A TNFRSF1A PSEN1 NADK TSR2 XPO6 NCBP2 TUBA4A RTN3 TSHZ3 SP1 SLC38A1 LSP1 NUP214 NT5C2 WDFY3 THUMPD1 NEMP1 RNF121 TSC22D4 NUMB PXN RAB3D RAB35 WAS RAB21 TLR1 REXO2 RSBN1L UBXN2B RFFL ST6GALNAC2 ZNF607 ZNF782 ZNF516 RAB1A RAB7A SEL1L RHOG PCGF6 RILPL2 PHC2 PPIH INTS2 ZNHIT6 PPP4C ICE2 PSENEN STARD7 UTP15 USP45 SMARCAD1 POLR3D TIPE2 THUMPD3 WBP2 TOMM70 PPP4R1

Column: 41598_2017_15221_MOESM6_ESM.xlsx-GlattOut-Unnamed_379
Caption: The constructed network contained 21**5**  Supplementary Table 5
Genes (74): RPAIN TUBA1A LTV1 NVL SERINC1 TNFRSF1A NUP214 THUMPD3 UBAP1 NRBF2 SAT1 WDPCP NUP43 NCBP1 ZNF235 SP3 TPD52L2 SULT1B1 WDR1 S100A9 PREX1 TRAK2 SYF2 POP1 RFTN1 SPRY3 ZNF91 NCF1 WBP2 MME UBE2B SHKBP1 TUT7 NEMP2 PHF12 PPM1F IP6K1 RIN3 SEMA4A TMEM161B SACS ZYX SMC2 USP9Y PCID2 RAB2A ZNF780B RAB3D ZNF592 PTBP3 ZZZ3 PRKACB RAB5B TST YARS1 RAB22A RAD1 STARD10 UBE2W LPGAT1 VASP PSMB3 TMCO4 STAT6 NCF4 RGS19 TSTD2 PCBP1 OSGIN2 RNF149 SLC4A7 NCBP2 SIGLEC5 UIMC1

Column: 41598_2017_15221_MOESM6_ESM.xlsx-GlattOut-Unnamed_381
Caption: The constructed network contained 21**5**  Supplementary Table 5
Genes (73): WDR75 NCF1 NUP98 SAAL1 TPD52L2 PPIP5K1 SERPINA1 UBAP1 UBE2H TMEM11 TNIP1 RNF167 SRGN OAZ2 STAT5B TAF12 TRAM1 ZFYVE16 MAEA ZNF646 IRAG2 SLC12A9 PRKD2 RAB3D SC5D IPO9 SPAST TMEM209 PTAFR OSTF1 RPP30 NT5C2 RAB5B XPO6 NEDD9 RIC8B RIT1 NCBP2 VPS45 ZZZ3 SKAP2 PGM3 RAB7A SNAPC3 SLC9A1 UMPS STK40 NVL STARD4 UTP15 UBN1 YIPF3 SCLT1 ZNF782 SH3GLB1 ZNF320 PDK3 RAD51C TMEM237 MNDA TREM1 TMED3 PRKACA TAF5L PHF2 RAF1 NDUFAF4 TYK2 WIPF2 RAB31 PTEN PPP1R10 RINT1

Column: 41598_2017_15221_MOESM6_ESM.xlsx-GlattOut-Unnamed_383
Caption: The constructed network contained 21**5**  Supplementary Table 5
Genes (70): TREML2 SDCBP SIGIRR HACD4 OAZ2 OSTM1 ZNF568 PTGS2 PHOSPHO1 UBA2 TOP3A WIPI2 TRIOBP WAS NEK1 RNF130 RALB URM1 RAF1 PURA SNRPD1 RINT1 NUDCD3 UBR2 MOSPD2 RNF24 RAB5B SLC16A3 PDPK1 VASP WDTC1 PRRC1 RAB7A TRAF5 UNC119 NCF2 TMEM81 SLC25A38 RNASEH2B SCMH1 MAML1 STAT6 RAB3D TBC1D14 NEMP2 SRPK1 YY1AP1 SEC22C NCF1 STX10 VRK3 SF3B3 RPS6KA1 PPM1D TMEM203 PPP1R18 ZNF117 LSM11 IQSEC1 PHC2 NFAM1 OS9 SPOPL UBE2H PTAFR SNX11 TAF7 UROS OGFOD1 YIPF3

Column: 41598_2017_15221_MOESM6_ESM.xlsx-GlattOut-Unnamed_385
Caption: The constructed network contained 21**5**  Supplementary Table 5
Genes (72): SYNCRIP UPF1 IFT54 ZNF621 OPRL1 LYN RABGEF1 OSBPL2 RNASEK ZC3H8 SSH2 TSC22D4 QKI WBP2 NUMB WIPF2 NEU1 UBE2M PHF23 ZNF516 TSEN34 RALGAPA2 PTMA STK35 NFIL3 RNF24 SEC14L1 TRIM37 WWP2 PXN SEMA4D PI4K2B SDCBP TBC1D30 PREX1 RAF1 PPP1R10 PYROXD1 NCF4 STK16 SNRPD3 SMAD3 TRIB1 SLC19A1 SKIL USP32 AFG2A RXRA RAB1A PTTG1IP TPP2 SHKBP1 RTN3 OSBPL11 ZNF133 ITGAX RAB5B OTUD1 ITPRID2 TMEM229B RIOK1 PTPRE UBXN2B MACO1 PDXK NFAM1 ZBTB34 RASGRP4 MAP1LC3A MRPS30 TDP2 UBE2R2

Column: 41598_2017_15221_MOESM6_ESM.xlsx-GlattOut-Unnamed_387
Caption: The constructed network contained 21**5**  Supplementary Table 5
Genes (76): RNF125 UBE2N PXN TRIM25 SETDB2 TWF2 ZNF267 OSGIN2 PINK1 SPEF2 ST8SIA4 PTCD3 RBBP7 P2RY13 TUBA4A SLU7 IRAG1 WDR1 TOE1 RASGRP4 STK40 RABIF SAAL1 OSBPL3 OS9 PEX3 SNX4 TMEM91 NFIC RNASET2 STX10 SELL ZFP36L1 VDR RPUSD4 QTRT1 USP9X S100P NCOA1 PURA WDTC1 PPP1R15A ZNF582 NIN ITPRIP RAB2A TSEN34 WIPI2 SLC67A1 PTPRC RAB24 OSBPL2 SMCHD1 VAV1 XPO5 TGFA STAT3 RALBP1 SEMA4B NFAM1 MAP3K4 RAB5C TRIM59 RASSF2 PIK3CD MAP2K3 UBE4B TGFBRAP1 NUCLEOLIN UIMC1 R3HDM4 ZWILCH ZCCHC4 NUP188 TADA2B SIGLEC9

Column: 41598_2017_15221_MOESM6_ESM.xlsx-GlattOut-Unnamed_389
Caption: The constructed network contained 21**5**  Supplementary Table 5
Genes (73): SAMM50 SAMD4B POLR1F ZNF614 VMP1 TLR1 UBAP1 USP3 SP2 SF3B6 PHF2 RASSF5 RPL26 PA2G4 SNAP23 NKRF OSGIN2 RABL3 MAP7D3 NDE1 WDFY3 WDR75 RRAGC JDP2 TSEN34 TTC13 ZFP14 SF3A1 TTC12 STAU1 RNF130 MAP3K5 XPO6 RAB10 RAB11FIP1 RAD23B OXSM NUP210 TNFRSF1A XPA PPP4C NFIC PALB2 STX3 STAG2 MSL1 PIK3R5 PLEKHA1 PAIP2 RAB1B SERPINA1 UBR2 SMARCAL1 RASSF2 SPI1 DCAF1 TRPM7 RASGRP4 TOP1 PXN TAF1B RAC1 PTPRE SIRPA SLC25A30 XKR8 THTPA RBMX NDEL1 TADA1 RAB5B UBTD1 ZNF275

Column: 41598_2017_15221_MOESM6_ESM.xlsx-GlattOut-Unnamed_391
Caption: The constructed network contained 21**5**  Supplementary Table 5
Genes (72): PCBP1 SIGLEC5 RAB5C RORA SHMT2 RBM23 P2RY13 TSEN2 TTC3 UBXN2B REM2 XPO5 SEC14L1 RASSF2 MAPKAPK2 SIRPD TMCC1 UBAP1 PACSIN2 NOC3L NLRC3 RBBP7 TUBA1A ZNF746 SRSF8 SRSF7 RAB11FIP4 SDCBP SLC35A2 SF3B2 RAB35 NEU1 TADA2A TYK2 RTN3 PAK2 KCTD21 RAB21 PINK1 SNRPA NFX1 TP53INP1 WDR11 UNC13D OSBPL11 XPOT XPNPEP1 USP32 DNAAF10 PRKACA MAPK1 WDR26 QPCT UMPS POLR3GL STAM2 RAF1 TFRC TLR4 VPS39 ZMYND11 STX3 RALBP1 RAB11FIP1 NDEL1 RAB3D RAD50 ZNF438 MTA2 TNNI2 RPL36A PLEKHO2

Column: 41598_2017_15221_MOESM6_ESM.xlsx-GlattOut-Unnamed_393
Caption: The constructed network contained 21**5**  Supplementary Table 5
Genes (73): SLCO3A1 PLIN3 SHOC2 XPO6 YARS2 TMCC3 RAB21 THUMPD3 YIPF3 RANBP1 OSGIN2 VMP1 RANBP6 PRKCD ZYX YARS1 RBM23 RASSF3 RAB7A RUNDC1 SNX10 PACSIN2 R3HDM4 TTC39C NECAB2 ZNF10 RAB5C MARK2 WRN RPL6 SF3B4 TRAP1 SELPLG NOC3L WAS RAB31 RAB35 TULP3 NOM1 USP10 SNX13 TALDO1 NFAM1 TADA2B TOM1 SLC36A1 RPP30 SEC14L1 MTMR10 UPF1 PAK1 UIMC1 STAU1 STRN4 RBM28 TTC14 RFX5 PDE12 RALB ZNF786 PLAC8 ST7L TLR6 PAK2 PPAT PECAM1 TYW3 NOP58 UBE4B WDR46 SULT1B1 SIGLEC9 POGLUT3

Column: 41598_2017_15221_MOESM6_ESM.xlsx-GlattOut-Unnamed_395
Caption: The constructed network contained 21**5**  Supplementary Table 5
Genes (71): PELI1 SLC38A1 NOP2 UROS SIRPB1 GET1 UBN1 WWP2 RCOR1 KDM4B YIPF1 VNN2 PPIA RALGDS NOL11 RAC1 PAK2 RAB3D SKIC3 RAD1 TMEM184B PDLIM7 RRN3 VMP1 TAF9 SMARCAD1 RBM22 SLA ZBTB39 PBX2 U2SURP PLEKHM1 RELT S100P TLR8 UBA5 ZC3H14 UPRT NFE2 PARP1 SHISA5 RPS6KA1 NSMCE4A STXBP3 TRAPPC8 SYNJ1 OSTF1 TDRD3 RHOG RAB11FIP1 WBP2 MAST3 RAPGEF2 TOMM70 SOS2 MTMR3 RAF1 PRR13 NEK1 YPEL3 ZBTB35 STX10 RAB33B PMS1 SEMA4B SELPLG RASGRP4 PIP4P2 TUBE1 TBC1D14 SNX11

Column: 41598_2017_15221_MOESM6_ESM.xlsx-GlattOut-Unnamed_397
Caption: The constructed network contained 21**5**  Supplementary Table 5
Genes (70): UFL1 RBM23 USP19 UMPS TPCN2 PELI2 RTN4IP1 NOP56 ZDHHC4 OSTM1 ZNF23 SF3B3 SLC39A10 RBAK RASA3 PGM3 RAF1 MAU2 PCID2 RALBP1 NFAM1 SP3 RNF10 STX3 PBX2 YIPF3 WDR70 MARK3 POLA1 TBC1D10B TAB2 SPAG9 TTC39B USP4 YPEL5 TRUB2 SEMA4D SLC2A4RG ZER1 NFX1 SLC12A6 TFB2M RABGGTB TBL1X ZDHHC18 TMEM71 XPO4 RAB31 NSUN6 RAB7A PELI1 UIMC1 PSMB3 TLCD5 SHPRH WAC RRN3 PNRC1 FAABTP RASSF2 REPS1 S1PR1 SMC5 MTMR6 PPIE KDM4C RAB5B TUBGCP5 TAF12 VPS39

Column: 41598_2017_15221_MOESM6_ESM.xlsx-GlattOut-Unnamed_399
Caption: The constructed network contained 21**5**  Supplementary Table 5
Genes (67): ZNF320 MXD1 PELI2 ZNF235 PTAFR POLR2J WDFY3 SYK SPAST P2RY13 SMAD3 KDM6B RASGRP4 ZBTB34 RAD51C RWDD1 YTHDF3 PDK3 UTP15 RAB36 MBOAT2 WAC NRBF2 SLC4A7 SPATA2 TOP1 NFE2 TXLNG TFE3 TPP2 PELI1 TBCEL COP1 SAAL1 RAD23B REPS2 TMEM33 RNF167 WWP1 PPIH UBE2H ZBTB5 RDH11 NIT2 TAB3 SPG21 MBD6 RALB NUP205 UTP14A WDR70 UNC13D RBM47 SIRPB1 TMEM192 NOP58 WDR20 SLC26A2 SLC25A12 RTTN ZER1 TALDO1 TUBGCP5 SETDB2 PHF20L1 PHC2 RASSF3

Column: 41598_2017_15221_MOESM6_ESM.xlsx-GlattOut-Unnamed_401
Caption: The constructed network contained 21**5**  Supplementary Table 5
Genes (66): MBNL3 PFKFB4 RASSF2 PAK2 NUFIP1 SPOPL PHF23 SPATA2L RARS1 N4BP1 UTP3 RB1CC1 TMEM88 RWDD2B SH2D3C TRAK2 SLC22A1 POLR3A SDCBP NUP43 TBC1D14 XPO6 VAV1 WDFY3 RHOG ZFAND3 PELI2 POLR3C NIT2 TALDO1 PTCD3 WIPF2 RUNDC1 WDR26 ZC3H8 TOPORS RFFL TGFBRAP1 ZDHHC18 UNC93B1 UBE2W NLRP12 PDZD11 SUSD6 THAP7 THUMPD3 SLC6A6 RALB MCCC2 RAB3D PKN2 TFB2M ZNF20 NUCB1 RELT RALBP1 SLC39A10 COP1 PIP4P2 SMARCAL1 WWP2 ZPR1 PPM1F ZNF251 ROPN1L ZNF621

Column: 41598_2017_15221_MOESM6_ESM.xlsx-GlattOut-Unnamed_403
Caption: The constructed network contained 21**5**  Supplementary Table 5
Genes (70): MED13L ZNF30 NUP205 RAB5C RXRA RASGRP4 TRIM14 TIMM22 SEC14L1 ZFAND3 UBAC1 SRGN TMPO PPIP5K1 YIPF3 REM2 ZCCHC4 UBA1 SMG7 TFRC RFTN1 WDR4 TMEM59 UBE4A TDP2 SAAL1 HACD3 PPP3CC TRIM59 PLXNC1 TIMM23 ZMIZ1 VPS37B NUMB RBPJ XPO6 WDR26 RARG MBOAT7 ZNF649 RASSF3 TMCO6 PPM1F PHB1 SPI1 SQOR NOLC1 PFKFB4 TARS3 VRK3 SLCO3A1 RGS2 PECAM1 UPF1 ZNF281 PATZ1 SLC43A2 NAA40 ZNF746 SMCHD1 RALBP1 SHISA5 RPAIN KATNIP NKRF NUP88 SLC25A44 RILPL2 PIK3CD XPA

Column: 41598_2017_15221_MOESM6_ESM.xlsx-GlattOut-Unnamed_405
Caption: The constructed network contained 21**5**  Supplementary Table 5
Genes (67): SMAD3 PELI2 SMNDC1 TOM1 RASA3 RCOR1 TMEM11 TGFA SGK1 ST8SIA4 POLR3D KIF13A SORL1 UFL1 RHOG TRPV2 NLRP12 ZNF383 RPL7L1 RBBP7 NOP56 PRAM1 RINT1 REM2 PURA SLC44A2 USP13 NUP188 MBTPS2 RYK TLR1 ZBTB9 PINK1 RAB7A TDP1 NCF2 RIC8B USP12 THOC2 NUP88 ZNF22 TLE3 RASSF3 RNASEH1 WDTC1 RBM22 PDCD11 PPP1R15A SQSTM1 BLTP3B ZNF486 MEFV YIPF3 NVL ITPRID2 SIRPA YPEL5 VPS45 TRNT1 TMEM71 ZNF302 XPO6 SBNO2 RER1 ZFAND3 RASSF2 PHC2

Column: 41598_2017_15221_MOESM6_ESM.xlsx-GlattOut-Unnamed_407
Caption: The constructed network contained 21**5**  Supplementary Table 5
Genes (65): TM2D2 SP1 PRKACA SIRPA USP32 ODF2L WDR12 NUP210 KIF20B NNT TRUB1 UHRF2 TMX4 POMGNT1 YARS2 RNASEH1 ST3GAL6 ZNF416 RNF149 TSG101 PHF21A RPS6KA1 RAF1 SEC22A ZDHHC18 RILPL2 USP45 RERE PHC2 NVL NDEL1 PXN SNAP23 RBM28 ZBTB34 RBM22 TMCO4 SDAD1 ZFP62 SLC6A6 THUMPD3 XPO4 ZNF320 SMPD4 TMEM120A ZNF235 PPP1R18 MCPH1 PPP2R2D ZNF586 SREK1IP1 SLC9A1 PELI1 METTL13 RBMS1 TET3 SKA2 REPS2 TOP3A COP1 TIMM22 NPEPPS USP16 PLEKHM1 STAG2

Column: 41598_2017_15221_MOESM6_ESM.xlsx-GlattOut-Unnamed_409
Caption: The constructed network contained 21**5**  Supplementary Table 5
Genes (68): SMYD4 STAM2 ST6GALNAC2 TMED3 ZDHHC4 SRF SLC16A3 ZNF383 PELI2 ZNF22 ZDHHC18 YTHDC2 USP53 YIPF3 RFC1 ZRANB1 SEC22A ZBTB34 WDR45 STARD9 SBNO2 ZNF438 OAZ2 TST COP1 SLC9A8 TTC31 PPM1A TIGD2 RBPJ METTL2A OPRL1 TLR1 PRKACB RBP7 RNF167 TFE3 SELPLG PHTF1 UMPS SLA USP37 MDH1 TMEM184B PYGL SLCO3A1 USP9X RGS2 RCOR1 PHF23 NFE2L2 PPP4C OGFOD1 KLHL21 RNF125 SAMD4B NOC3L TMEM127 PLEKHO2 RIT1 PHF2 RGS18 ZNF32 TSC22D4 RALBP1 SNX11 NUAK2 TNFRSF10C

Column: 41598_2017_15221_MOESM6_ESM.xlsx-GlattOut-Unnamed_411
Caption: The constructed network contained 21**5**  Supplementary Table 5
Genes (62): RERE TNFRSF1A PRKCD SEMA4A RCOR1 RNF24 KRT23 SELPLG PHTF2 ZDHHC4 PGK1 PREX1 ZNF232 SEH1L METAP1 TMEM109 TMEM184B TMEM234 STAT3 SNX11 POLR1F VEZF1 STK25 MKRN1 PPM1B PLIN3 ZBTB9 SLC12A6 PINX1 OS9 TUBGCP4 RGL2 RNF111 RASGRP4 COP1 RNF149 NFIL3 TLR4 ZNF641 UNC119 WDR70 TSPAN31 RGS2 NOP56 ZNF343 RNF13 NDC1 SNAP23 ZFP36L1 SPEF2 SMC5 ZBTB39 UTP15 UTP20 SCAP ZFAND3 NUCKS1 SLC19A1 RAB35 ZNF461 ST3GAL2 PITPNA

Column: 41598_2017_15221_MOESM6_ESM.xlsx-GlattOut-Unnamed_413
Caption: The constructed network contained 21**5**  Supplementary Table 5
Genes (64): UBA5 SPAG1 SLC25A44 PRKAB2 STAT5A TOPORS TMEM192 RTN3 POLR3A ZBTB7B SPI1 RNF19B RGS18 PPM1D ZFP14 TMEM134 ZNF568 ZZZ3 METAP2 NOTCH1 LASP1 TLR5 SEC14L1 PIGH SEMA4D TIMP2 STK38L VPS36 TXNDC12 RNF149 PITPNA RAB3D SEPHS1 RNF24 RIT1 VPS52 MKS1 RASSF2 OXCT1 OSGIN2 SF3A3 SMYD2 ZNF516 ZFYVE16 STAU1 PHF20L1 ZNF248 WIPI2 NUMB TMEM41A SKIC3 REPS2 RFX5 VAMP3 UQCC1 ZDHHC18 TMEM62 PAK1 PKN2 PRR13 NLRP12 PRPS1 RGS14 SLC20A2

Column: 41598_2017_15221_MOESM6_ESM.xlsx-GlattOut-Unnamed_415
Caption: The constructed network contained 21**5**  Supplementary Table 5
Genes (68): SELPLG TREM1 TMEM167B ZNF530 NOP10 NUP205 LEO1 RASSF3 TMEM43 TMEM87A SLC43A2 PPP1R15B PIK3CB ZDHHC18 PILRA TLE4 NPEPPS MIDN WDR36 PKN2 OSTF1 RMI1 RNF24 USP45 RGS14 SLC36A1 RICTOR SPIN1 PSMB3 SETD1B SHISA5 RAB5B WDR20 UBAC1 ZMYND11 XRCC6 SPAG9 RRM2B ZNF117 SNAPC3 PURA DCAF1 ZNF746 PPM1F PALB2 RTN4IP1 PTK2B STK40 SNX10 STX3 COP1 TMEM88 PLEKHO2 ZFP36L1 SEPHS1 STK35 RP2 ZDHHC4 RNF111 VPS8 ZNF260 OXSM STX7 RNF19B RGS19 UBE3A MLX TLR8

Column: 41598_2017_15221_MOESM6_ESM.xlsx-GlattOut-Unnamed_417
Caption: The constructed network contained 21**5**  Supplementary Table 5
Genes (65): MIOS USP9Y RAB5C PTCD3 PAK1 PINK1 RSBN1L ZNF217 PPP1R16B ZMAT5 PARP15 UBE2M NPEPPS RBM47 ZBTB33 RHOG ZNF20 SLC44A2 TMBIM1 RHBDD1 TNRC18 PPP1R10 RNF111 PLIN3 RIT1 NECTIN1 WAC NR2C1 STX10 RPAIN SEMA4B SP3 LILRA2 PARP2 TREML2 PLEKHO2 SRSF8 RP2 SF3A3 ZNF33B PIP4K2B SLC39A10 MNDA VPS13A ZNF22 PIP4P2 TMEM109 TMEM203 SETDB2 STXBP3 WDR26 RRM2B ZNF568 YTHDC2 S100P TMPO ZFAND3 SUPT4H1 STRN4 PXN RPL15 NUP214 SHKBP1 RGS2 UBFD1

Column: 41598_2017_15221_MOESM6_ESM.xlsx-GlattOut-Unnamed_419
Caption: The constructed network contained 21**5**  Supplementary Table 5
Genes (64): UBN1 PCBP1 ST3GAL2 TMEM127 SPAST ZER1 SAMM50 NUP54 ZNF571 RIN3 SHQ1 PAK2 PNRC1 ZFP36L1 MACO1 UTP15 ZNF217 ZNF34 PIP4P2 ST6GALNAC2 OBI1 NPL ZNF32 PLEKHO2 RAB7A RRP8 RTN3 SH2B2 NUAK2 R3HDM1 RPUSD4 RHOA RNF111 SP2 CFAP44 RNF13 RCOR1 PPP2R3C RPL23A STX3 SWT1 PPP1R15A SLC6A6 ZNF343 RPS6KA1 PARP2 MPP1 PTPN6 LILRA6 STXBP2 TSC22D4 UBE2Q2 ZBTB24 PWP1 PKN2 RCC1L SYNJ1 TRIM25 ZNF235 WDR4 PLXDC2 TMX2 CDC50A SIRPA

Column: 41598_2017_15221_MOESM6_ESM.xlsx-GlattOut-Unnamed_421
Caption: The constructed network contained 21**5**  Supplementary Table 5
Genes (66): PLEKHG2 ZNF354B PELI2 RRM2B TMEM71 RPL35 SYF2 RAB2B WDR46 REPS2 ZNF420 TBXAS1 SPOPL ZBTB33 RTN4IP1 ZNHIT6 RNF13 ZNF225 STX3 PNRC1 TSG101 SPATA2 RAD50 ULK1 WDR26 MIS18A SIK3 RNF146 SUDS3 ZNF230 TNFRSF10C SKP2 TNFRSF9 POLR1C WDR89 SKA2 PPP1R18 RYBP PCID2 TADA1 LILRB5 NVL NUP133 NRBF2 PPP2R5A SAP30BP STAT6 ZNF3 TMEM33 VASP R3HDM4 SNX11 RNMT ZFYVE16 PCBP1 UBE2N ZNF416 SLC15A3 RRN3 UBTD1 FAABTP PTTG1IP RHOG POLH MPZL3 SLC9A1

Column: 41598_2017_15221_MOESM6_ESM.xlsx-GlattOut-Unnamed_423
Caption: The constructed network contained 21**5**  Supplementary Table 5
Genes (62): RUNDC1 SQOR TMEM88 UHMK1 TIPE2 COP1 ZBTB48 WAS PCID2 ZNF383 MRPL9 RABL3 SLC16A3 GET1 ZNF267 PURA NUP205 UBAP1 POP1 OGFOD1 TP53INP1 SKIC2 SUMF2 RNF149 RSBN1L PDIK1L PLXNC1 TOP1 PGD LPAR2 ZNF382 RNF169 SPAG9 RNASEH1 UBE3A RAF1 ZNF746 RPL36A SYK PPP3CA TBC1D10B SPI1 SLC12A6 YOD1 SAMM50 UNC13D XPO4 POLR3A TAB3 SLCO3A1 TNFRSF1A STK40 RPAIN RXRB RAB35 MMP25 SIRPA PPP4C ZNF530 ZPR1 NRDC SDCBP

Column: 41598_2017_15221_MOESM6_ESM.xlsx-GlattOut-Unnamed_425
Caption: The constructed network contained 21**5**  Supplementary Table 5
Genes (62): UNC119 UBE2B TBKBP1 TAF12 RPL6 ZNF746 UPF3B ZBTB24 YPEL5 PPP4R1 TSG101 SLC11A1 RAB3D RNF169 RNF130 PPM1D RGS2 RPL7L1 MRPS27 ZNF383 ZSWIM6 TOP3A NT5C2 LRP10 ZNF568 SKA2 SAAL1 TALDO1 SEC14L1 SEC22A NUP214 POMGNT1 ZNF451 MNAT1 SPI1 STX10 SRA1 SCMH1 RSPH14 SDCBP PRKAB2 RAD17 PPIH RASGRP1 OS9 SPEF2 PHLPP2 TNIP1 SLC16A5 PEX1 TOPORS TMEM91 SLC12A9 TLR8 SVIL ZFYVE16 ZBTB25 UBXN8 RNF26 ZBTB7B PXN SRGN

Column: 41598_2017_15221_MOESM6_ESM.xlsx-GlattOut-Unnamed_427
Caption: The constructed network contained 21**5**  Supplementary Table 5
Genes (57): OSBPL2 RAD51C POP1 TDRD3 RTF1 NUP54 TAF5L TM9SF1 UBE2H MRPS30 SDCBP SBNO2 ZBTB5 RNF149 PRKAR1A TAOK3 SPOPL LRRC25 ZNF420 ROCK1 TOR1A RHOG RPP30 RAB5C SLC16A3 SEMA4B SLC19A1 PPM1A PRKACA STAM2 TP53INP1 USP12 YTHDF3 TARS3 RNF19B PPP1R15A ZW10 TMUB2 TXN SEC14L1 RPP38 STX3 RASGRP4 PFKFB4 PINX1 MOB3A SRRD ZXDB UFL1 SLC38A6 NUDCD3 ZNF600 R3HDM4 ZNF148 PPM1F TRA2B ZC3H3

Column: 41598_2017_15221_MOESM6_ESM.xlsx-GlattOut-Unnamed_429
Caption: The constructed network contained 21**5**  Supplementary Table 5
Genes (57): TNFRSF1A SLC39A10 PRKCD ZNF485 IRAG1 RPAP1 TRIM8 TFE3 RAD50 RAB24 SLC19A1 SLC25A32 SRSF2 STK40 NVL SF3B3 NUMB ZNF614 UFM1 RNF24 RP2 ZDHHC12 PPP1R10 ZFAND6 PIP4K2B UBXN2B RILPL1 USP19 TM9SF2 PPM1A PACSIN2 LRRC4 SSH2 USP37 ZC3H8 MOCS2 RANBP6 STAU1 TRUB1 RASSF2 PSEN1 TAX1BP1 RPUSD4 PPP1R16B PGLYRP1 RTN3 TBC1D14 SLC25A44 SCP2 PGAM1 TBC1D1 ZNF263 UBAP1 SEC22C PPP1R13B SUDS3 RPP38

Column: 41598_2017_15221_MOESM6_ESM.xlsx-GlattOut-Unnamed_431
Caption: The constructed network contained 21**5**  Supplementary Table 5
Genes (59): PPP1R3B RBBP7 PPM1D TTC12 RTN3 RNF121 PGM3 PALB2 ZNF18 TRPM7 ZDBF2 SUMF2 RAB35 MSL1 RP2 SLC39A10 STK38L RPS6KA1 VEZT OAZ2 PGLYRP1 PPP1R15B ZNF675 SUPT7L NUP188 RRAGC TBL1X RASGRP4 ZC4H2 PRKD2 SIK3 SSRP1 ZNF267 RAF1 TNIK TBC1D14 PSME3 TRAP1 PITRM1 BLTP3B SCYL1 ZNF512 THOC2 SLC43A2 USP47 SLC44A2 MRPL19 TMBIM6 SERPINA1 ZNF146 SS18 UBE2B SELL LSG1 SAMD8 SLC25A30 ULK1 PPP3CC THAP5

Column: 41598_2017_15221_MOESM6_ESM.xlsx-GlattOut-Unnamed_433
Caption: The constructed network contained 21**5**  Supplementary Table 5
Genes (59): SSU72 STX3 ZZZ3 SLC6A6 SLA ZDBF2 PTBP3 SLC25A32 RTN4IP1 RPS6KA5 ORC5 NUP210 SERPINA1 SIRPB1 UIMC1 UNC13D PRKACA TMEM109 RNF149 PGM3 ZNF281 MTFMT RASGRP4 PPP1R15A PLEKHA1 RRP1 SCAMP3 TADA2B PPP1R3B UTP15 ZNF213 SEC22A TSEN34 PCBP1 VRK3 TNNI2 PRPF39 PPP4R1 TRAPPC2L THRAP3 UBE2H THUMPD1 TBXAS1 RAB5C RBM19 MRPL32 SLC9A1 ZFP3 ZNF20 TCERG1 ZNF514 UBIAD1 RTN4 ST6GALNAC2 RBBP7 RRN3 PHTF2 TALDO1 LST1

Column: 41598_2017_15221_MOESM6_ESM.xlsx-GlattOut-Unnamed_435
Caption: The constructed network contained 21**5**  Supplementary Table 5
Genes (58): MAEA SLCO3A1 WBP2 RPUSD4 TIMM22 S100A9 TBL1X PPP1R15B ZNF200 RBM23 SBF2 UBXN2B STX3 TRAPPC8 RTN4IP1 TMEM127 SLA USP32 UPF1 SLC9A1 SEMA4B RRP8 ZNF225 STXBP3 PHC2 TSTD2 PTEN ZFP62 MRPL35 RECK OSBPL2 ZDHHC7 THUMPD3 MTMR10 PPP2CA PLXNC1 PHF10 TALDO1 PRR13 PSME3 NUP58 SLC12A6 PIBF1 SLC35A2 SF3B6 RCN2 RNF19B TOM1 UMPS SLC9A6 STARD10 TCERG1 RAB7A VPS13A ZNF486 TFE3 SDCBP ZNF558

Column: 41598_2017_15221_MOESM6_ESM.xlsx-GlattOut-Unnamed_437
Caption: The constructed network contained 21**5**  Supplementary Table 5
Genes (59): PIGK SLCO3A1 ZNF586 PPP4R2 SDCBP TFE3 ZNF76 STAT3 MTMR3 RRAGC TBC1D1 SMAP2 SMARCAD1 UNC119 SH2D3C TPD52L2 SF3B3 RSAD1 TIMM21 REPS1 POLR3A PACS1 RNF24 SUN1 RAB2B PREX1 SLC25A44 SHOC2 SUMF2 PIK3R5 TLE4 ZFP90 BLTP3B REM2 ZFP62 TLK2 SLC43A2 TCTN3 S100P PTP4A1 RELT USP19 PTCD3 ZNF582 ZNF268 RUNDC1 PPP1R3B SLC16A3 PHTF2 MRPS27 TRIP12 TMEM167B VAPA WDR36 TTC4 VPS37C RAD1 OSBPL11 MAML1

Column: 41598_2017_15221_MOESM6_ESM.xlsx-GlattOut-Unnamed_439
Caption: The constructed network contained 21**5**  Supplementary Table 5
Genes (55): VMP1 PSEN1 PPM1D SMYD2 WDR43 RXRA TMCC1 PTPN6 RFX5 ZFP90 TRPV2 SUPT4H1 SLC25A44 PACSIN2 ZNF91 SLC44A2 SLC12A6 TPP2 RAB3D RRM2B SMG5 SEC22A PILRA SH3BP2 TMEM209 WAS MAP2K3 RENBP ZNF689 TLR1 MXD1 QKI RPAIN PRKAR1A RTN4 MRPS31 PPP4R1 RHOA TLR8 TDRD3 ZKSCAN3 UBE3A TBL1X STRADA PIGW UIMC1 USP9Y SCMH1 SKAP2 CDC50A OSBPL2 ZNF451 RAD50 VPS36 SVIL

Column: 41598_2017_15221_MOESM6_ESM.xlsx-GlattOut-Unnamed_441
Caption: The constructed network contained 21**5**  Supplementary Table 5
Genes (56): SYF2 ZRANB2 SIRT7 RARA TDRKH SDCBP SEPHS1 SLC25A38 STXBP2 ZNF467 PLEKHM1 PAF1 RSAD1 SLC6A6 ZRANB1 SNRPF WIPI2 OSGIN2 SAMD8 TMCC3 TMCO4 QPCT USHBP1 PRMT7 PTAFR PREX1 TMEM33 RAB5C RSPH14 NDC1 RGS19 TRUB2 MRRF TPRG1L TCERG1 SLA RHOG VNN2 PPP1R3B SPI1 PTTG1IP RGL2 PINK1 SLC45A4 MAP3K4 SAAL1 SYK UBN1 ZNF280C N4BP1 UTP15 VPS37B WWP1 SLC26A2 ZMAT1 SPATA2
